Paper: PMC9204177
Source: Rummagene, which extracts columns of genes from supplementary tables. Genes are given as human symbols even where the study used another organism, and not in the table's order.

Column: Table3.DOCX-0-Mouse_protein; Table3.DOCX-0-Human_and_bovine_ortholog
Caption: Click here for additional data file
Genes (6): DCST1, DCST2, FIMP1, IZUMO1, SPACA6, TMEM95
